Paper: PMC9509373
Source: Rummagene, which extracts columns of genes from supplementary tables. Genes are given as human symbols even where the study used another organism, and not in the table's order.

Column: 41467_2022_33346_MOESM6_ESM.xlsx-Supplementary_Data_2-Unnamed_1
Caption: SpCas9, AsCas1**2**  Supplementary Data 2
Genes (7): COL8A1, NUDT16, KLHL29, CLIC4, HBB, FGF18, LNX1

Column: 41467_2022_33346_MOESM10_ESM.xlsx-Figure_3a-Unnamed_1; 41467_2022_33346_MOESM10_ESM.xlsx-Figure_3b-Unnamed_1; 41467_2022_33346_MOESM10_ESM.xlsx-Figure_3d-Unnamed_1; 41467_2022_33346_MOESM10_ESM.xlsx-Figure_3d-Unnamed_7; 41467_2022_33346_MOESM10_ESM.xlsx-Figure_3d-Unnamed_13; and 16 more
Genes (8): HBB, NUDT16, KLHL29, COL8A1, FGF18, LNX1, NLRC4, CLIC4
